Paper: PMC3179303
Source: Rummagene, which extracts columns of genes from supplementary tables. Genes are given as human symbols even where the study used another organism, and not in the table's order.

Column: jbmr0026-1145.nxml--Primer_name
Caption: for 1 minute, and 72°C for 2 minutes, as described previously.(20) Gene-specific primer pairs (**Table 1**)  Primer Sets Used for RT-PCRCYP27B1CYP24A1VDRBaxBcl-2Runx2AlkPBSPGAPDH
Genes (5): GAPDH CYP24A1 CYP27B1 IBSP VDR
